Paper: PMC10644098 (part 4 of 4)
Gene lists read by software from the paper's tables and supplementary files (Rummagene). Names were converted to human gene symbols, whatever the organism studied; row order is not kept.

Column: BLOOD_BLD-2023-019721-mmc16.xlsx-all_clusterImmature_pat_ctr_Wil-Unnamed_0
Caption: Supplemental Table 15
Genes (725): FAAP20, RPS12, RPL24, NOP10, IRF8, RPL18A, NR4A3, SIVA1, NOP53, DAD1, H1-2, JMJD1C, PPIA, DDX46, MCL1, LSM2, DUSP2, RPL31, CD24, HSPE1, MT-ND1, TRIM38, TRMT112, NPM1, CHCHD10, APLP2, BCL2A1, SP100, RC3H1, FUNDC2, BCLAF1, RPSA, BTF3, RPL14, GSTP1, ATXN7L3B, RWDD1, B2M, C19orf53, RB1CC1, RPL12, BRD2, RPS4X, STK17B, SRSF5, RUBCNL, IFITM1, PSMB9, WSB1, COTL1, TCF25, CD37, HLA-A, PSME2, OAZ1, ZNF331, CYBA, C12orf57, ATP5ME, RPP21, COMMD6, DAZAP2, IER2, LGALS1, RSBN1, SSB, ZNHIT1, NXT1, SAT1, CALHM6, EML4, TMEM258, SQSTM1, PPP1R2, LY86, MT-ND4, RPS8, POLR1F, COX7B, PTRHD1, CCDC85B, SH3BGRL3, TMA7, ATP6V0E1, RPS14, CLK1, IER5, PTPRC, NR4A1, PFDN5, ZFP36L1, YWHAZ, TMBIM6, PPM1K, SRSF7, HLA-DQA1, SERTAD1, RPL39, SERP1, HSP90B1, ANKRD37, GNG5, EVL, RPLP2, RPL8, SPIB, PRRC2C, PAIP2, RSL24D1, ITGAE, RPL37A, MS4A1, RPS18, IFITM2, HIGD2A, TOMM7, SOX4, CD69, NDUFB4, DYNLRB1, KRTCAP2, CLEC2B, PSMB3, RAB2A, FAU, SKP1, SARAF, HMGB1, RPL11, HERPUD1, PPDPF, EIF1, POLR1H, RPL29, SF1, BACH2, GNG7, GABARAPL2, NDUFS6, MT-CYB, SNRPG, RPS27, RNMT, CCT2, RPLP0, CYTIP, MYCBP2, EPC1, FOS, PARP1, AKAP13, RPL21, COX6B1, TUBA4A, RPL38, SLC2A3, RPL19, ARL6IP4, TPM4, SF3B1, FCER2, RPL5, CCDC59, EIF4A3, TLE5, FTL, RPL7A, HSPA1A, WASF2, SON, PRELID1, TMEM123, SCAND1, SAP18, EIF3F, RHOA, MTPN, IFNGR2, RPS23, PSMB6, CD55, SOD2, GAPDH, RBM39, NME2, SLC25A6, OST4, SRPRA, HNRNPAB, RPS4Y1, PARK7, SNX29, TAGAP, RGS2, EIF5, VPS28, DRAP1, UBE2D3, POLR1D, TAF7, RALGPS2, RPS2, UVRAG, SNRPD3, MBNL1, DYNLL1, HLA-C, JPT1, PHB2, RPS25, TMSB4X, TAX1BP1, CCDC12, HINT1, CCNI, BST2, SMDT1, ATP6V0C, ARLN, PLPP5, PLAC8, AHSA1, NUCKS1, PTTG1, ATP5MC2, SPCS1, RBBP6, FKBP4, SSR2, ATP6V1F, EDF1, COX4I1, PRKAR1A, EMP3, AREG, RPS21, ARHGDIB, RPL26, NSD3, TBCA, SRSF11, PSMB1, UBL5, MT-ND6, COX7C, NFE2L2, SF3B5, FAM133B, RPL9, SLC25A3, RPS26, EIF5A, NIBAN3, BTG2, TMEM256, GNAS, MPHOSPH8, MORF4L1, SBDS, RPS15A, ALKBH7, RPL4, POU2F2, UQCRB, SNX2, CCT4, EIF4G2, TAMALIN, PSME1, AFF3, RAB11FIP1, RPL23, HNRNPU, NFKBID, RPS11, DNAJC15, PRDM2, TRA2A, UBB, CIB1, COX7A2, YWHAQ, EEF1B2, VAMP8, RSL1D1, NFKBIA, H2AZ2, CFL1, S100A6, ANP32B, CXCR4, DUSP1, UXT, HLA-B, JUN, ACTB, AURKAIP1, RPS13, SUMO2, ELOVL5, RPL13, SEC62, MTSS1, FOXP1, RPS24, DDX3X, TOMM20, KLF3, APRT, NSA2, ARF1, FTH1, ATP6V0B, MT-ND5, SNX3, MYLIP, MYL12B, NDUFB9, PMAIP1, BDP1, PABPC1, RPS3A, SLC38A2, CNBP, HNRNPDL, CCT3, NR4A2, ATP6V1G1, ENY2, TMSB10, CD79B, GMFG, SRSF3, TRA2B, TPM3, LAPTM5, RPL27A, HLA-DRB5, PSMA7, NDUFA1, SNX6, WDR83OS, ACAP1, SMCHD1, SLC25A5, ACTG1, PPP1R15A, SHOC2, SRP14, SNU13, RPS6, SSH2, RPL3, PAK2, CDC42, FIS1, HSBP1, NDUFS7, SELENOH, KRT10, ISG15, RPL28, TXNIP, PTGES3, YPEL5, UQCRH, FOSB, RAC1, APPL1, RASGEF1B, RPL17, PNN, UBE2D2, LIMD2, YME1L1, JUND, CD44, LYN, SOD1, MZB1, RPL41, TRIR, CACYBP, TFAM, MT-CO1, GRB2, HCLS1, GUK1, USP16, H4C3, COX5B, CYCS, TPT1, SP110, CREM, MAP3K8, PSMB4, TAF1D, SRSF10, ZC3HAV1, KLF6, RPL27, PCBP1, HNRNPA1, HSPA5, RPL23A, MTDH, HMGN3, RCSD1, RSRP1, HSPH1, CKS2, RSRC2, PNRC2, SUB1, ALOX5AP, EIF3M, YBX1, EZR, NDUFB2, RAN, RPL18, ELOB, CD79A, TPR, RPL34, H3-3A, RAP1B, GTF2B, AKAP9, COX6A1, MRPL18, NDUFB11, SERBP1, JAK1, FXYD5, ERP29, PTMA, MYL12A, RPL22, COX5A, SYF2, PCBP2, ARPC3, EIF3L, UBE2B, HLA-DMB, SYNGR2, CD83, SH3BGRL, RPL36AL, POLD4, SRRM1, H2AZ1, PNISR, CNN2, COX6C, HSPD1, CUTA, PHACTR1, NRBF2, CHCHD2, STMN1, PFN1, NUCLEOLIN, VIM, UBXN4, BNIP3L, ZC3H15, RPL35A, MYL6, CIRBP, UFC1, YBX3, RPL6, HSPA8, HLA-DRB1, ACAP2, ZFAND2A, RBM8A, SRRM2, GADD45B, PFDN2, RHOH, MAP1LC3B, HLA-E, ARID4B, SERF2, BIRC3, CMTM6, BRK1, RPS9, PRDX1, RPS7, EIF4A2, ANKRD12, RPS10, TMEM243, KDM6B, RAC2, NPC2, ZFP36L2, ISCU, SINHCAF, LSP1, ATP5MJ, HLA-DRA, RASGRP2, DDX24, LY6E, TUBB4B, BACH1, RPS29, RBM3, EID1, RPL37, LBH, CCNL1, HLA-DPA1, HLA-DMA, RACK1, H3-3B, EEF1D, ISCA1, POMP, RPL22L1, RNASET2, HSP90AA1, FBL, KMT2E, RPS20, PAPOLA, CDKN1A, MT-CO2, CD48, SEC61B, TNRC6B, ITM2B, RFTN1, MZT2B, SF3B2, GPX4, CSRNP1, IRF1, TOP1, UBXN1, BBLN, PTPRCAP, CORO1A, SSR4, CD52, ATP5PF, EIF3A, RBM25, HNRNPA3, DNAJA1, EIF3E, ATP5MG, SRSF2, TAGLN2, SMAP2, LTB, ZNF706, CRIP1, VPS37B, RSF1, ISG20, HP1BP3, STK4, PTPN1, HMGN1, EIF3H, LAMTOR4, HMGN2, OSBPL8, MYADM, TCEA1, RABAC1, ATP5F1B, RPL36A, TRAPPC1, MEF2C, SF3B6, ARGLU1, COX8A, MRPL14, PDE4B, ARL4A, SNRPD2, MT-CO3, ATP5F1D, HLA-DPB1, CCT6A, TSC22D3, ZFP36, RAB11A, SFPQ, DEK, RBX1, ARPC2, PGLS, GPSM3, C11orf58, RPL10, EIF1B, REL, HNRNPA0, NACA, CALM2, PRDX5, LUC7L3, RPLP1, RPL15, AKIRIN2, ERH, VPREB3, CHMP1B, TERF2IP, MRPL54, MT-ATP6, FUS, JTB, ARHGDIA, SNX9, CSDE1, RSBN1L, TUBA1A, DNAJB6, HLA-DQB1, JUNB, TUBA1B, PNRC1, DDX5, HSP90AB1, DBI, CLIC1, NHP2, EEF1A1, SNRPB, YWHAB, RPL10A, RPS19, MT-ND4L, HIF1A, HSPA4, EEF2, RPS5, HNRNPC, NDUFB10, NAP1L1, HNRNPK, RELB, EIF3G, TCL1A, ID3, KLF2, RPS28, STAT3, CHD1, ANAPC16, RPL7, HNRNPA2B1, BZW1, MIF, G3BP2, MT-ND3, LRRFIP1, SSBP1, RPL36, RPS27A, MT-ATP8, CALR, MIEN1, DNAJB1, EIF3K, RPL30, POLR2L, DCTN3, RPS3, RPL13A, HLA-DQA2, SELENOK, N4BP2L2, FCMR, ELF1, MT-ND2, ANKRD11, HSPA1B, LSM7, LAMTOR5, RPS16, CD74, ATP5MC3, IGLL5, UBA52, NDUFS5, DDX21, MARCKS, ST13, UBC, ARF5, GYPC, TSTD1, GPBP1, PRR13, GABARAP, BTG1, RPL35, CDC37, NASP, HSPB1, CALM1, CAST, ATP5F1E, ITSN2, RPS15, RBM17, TAPBP, RPL32, NCF1, YTHDC1, COXFA4, PPIB, STK17A, PLP2
